Paper: PMC9508147
Source: Rummagene, which extracts columns of genes from supplementary tables. Genes are given as human symbols even where the study used another organism, and not in the table's order.

Column: 41598_2022_Article_20217.nxml--Sig_genes
Caption: Therefore, the risk score formula is obtained, which is risk score = β1X1 + β**2**  Genes included for construction prognostic-related gene signatureMYCT1BNIP3LLRP1OPTNTRIP6ATF4TNFRSF1ACLTCL1
Genes (8): LRP1 OPTN TRIP6 ATF4 BNIP3L CLTCL1 TNFRSF1A MYCT1
